Paper: PMC12266294
Source: Rummagene, which extracts columns of genes from supplementary tables. Genes are given as human symbols even where the study used another organism, and not in the table's order.

Column: iovs-66-9-30_s002.pdf-1-Gene
Genes (5): COL1A1, ELN, FBN2, HDAC4, HPRT1
